Paper: PMC6176418
Source: Rummagene, which extracts columns of genes from supplementary tables. Genes are given as human symbols even where the study used another organism, and not in the table's order.

Column: ol-16-05-5775.nxml--Symbol
Caption: and CaG sequences of the primers and fluorogenic TaqMan MGB probes are shown in **Table I**  List of primer sets and TaqMan probes of M-VAC and CaG Predictive genesCCT6ARELASLC16A3TOP2APIR51PHKA2MAFBDBITCTAHMGCS1RACGAP1RASL11BC14orf142IPO7LOC613266SPRY1OSBPL11ZNF107LIN7CWDR90SLC22A18PNPOCRKL
Genes (22): SLC16A3, TCTA, CRKL, SPRY1, OSBPL11, RELA, RACGAP1, IPO7, PHKA2, CCT6A, SLC67A1, WDR90, RAD51AP1, DBI, TOP2A, PNPO, GON7, HMGCS1, LIN7C, RASL11B, ZNF107, MAFB
